Paper: PMC12799561
Source: Rummagene, which extracts columns of genes from supplementary tables. Genes are given as human symbols even where the study used another organism, and not in the table's order.

Column: mmc1.docx-1-Target
Genes (12): ABCA1, ABCG2, ACSS1, CENPV, KDM5D, MCCC2, NTNG1, PLD1, PLEK2, PTGS2, RND3, TRIB2
